Source: Rummagene, which extracts columns of genes from supplementary tables. Genes are given as human symbols even where the study used another organism, and not in the table's order.

Genes (16): CLDN3, COPA, IGFBP7, COG3, FLNA, HLA-G, ZNF814, SH3BP2, METTL25B, AZIN1, NEIL1, BLCAP, FLNB, SON, CDK13, CCNI
Column: iovs-64-7-12.nxml--Gene
Caption: already known in REDIportal and 17 identified as new putative editing sites (see the **Table**)  List of the Non-Synonymous Mutations Supported by at Least 10 RNA Reads and Commonly Found in the Two GroupsBLCAPCDK13COG3COPAEPPK1FLNAFLNBHLA-GHSPA1AIGFBP7KRT17KRT1JUPKRT75KRT76KRT77KRT79MUC16NBPF1NEIL1NUPR1LPSPHRPL14RRNAD1SH3BP2SONZNF814AZIN1CCNICLDN3

Genes (30): NUPR2, CLDN3, HLA-G, FLNA, JUP, SH3BP2, CCNI, FLNB, NBPF1, RPL14, COG3, KRT76, CDK13, NEIL1, IGFBP7, MUC16, KRT1, BLCAP, PSPH, AZIN1, SON, METTL25B, KRT17, HSPA1A, KRT75, EPPK1, COPA, ZNF814, KRT77, KRT79
Column: iovs-64-7-12.nxml--Protein; iovs-64-7-12.pdf-4-Protein

Genes (38): ZSCAN30, COG3, SON, ZNF607, HSPA1A, EPPK1, KRT79, CDK13, BLCAP, ZNF397, KRT75, KRT77, CCNI, MUC16, FLNA, CLDN3, RPL14, NBPF1, METTL25B, HSPA1L, ZSCAN21, NEIL1, NUPR2, TOR1B, COPA, PSPH, H2AC20, JUP, FLNB, NCSTN, ZNF814, HLA-G, SH3BP2, KRT17, KRT1, AZIN1, KRT76, IGFBP7
Column: iovs-64-7-12_s007.xlsx-Sheet1-Unnamed_2
Caption: frequencies. No correlation was observed between editing frequency and expression levels of these genes (**Supplementary Table S2**)  Supplement 7

Genes (37): KRT77, NBPF1, KRT79, HSPA1A, ZNF397, KRT75, NEIL1, HLA-G, SON, SH3BP2, KRT76, NCSTN, JUP, MUC16, CDK13, CCNI, FLNA, COPA, KRT1, AZIN1, ZNF814, ZSCAN30, ZNF607, RPL14, IGFBP7, ZSCAN21, CLDN3, BLCAP, KRT17, COG3, TOR1B, FLNB, H2AC20, PSPH, NUPR2, METTL25B, HSPA1L
Column: iovs-64-7-12_s007.xlsx-Sheet1-Unnamed_8
Caption: frequencies. No correlation was observed between editing frequency and expression levels of these genes (**Supplementary Table S2**)  Supplement 7

Genes (36): METTL25B, BLCAP, NEIL1, HSPA1A, COPA, ZSCAN30, KRT77, PSPH, RPL14, KRT75, SH3BP2, SON, ZNF397, ZNF613, IGFBP7, ZNF25, ZSCAN21, ZNF595, HLA-G, ZNF814, KRT79, ZNF546, EPPK1, NUPR2, KRT1, CDK13, MUC16, COG3, NBPF1, KRT17, UTP14C, KRT76, CADPS, FLNA, JUP, FLNB
Column: iovs-64-7-12_s007.xlsx-Sheet1-Unnamed_11
Caption: frequencies. No correlation was observed between editing frequency and expression levels of these genes (**Supplementary Table S2**)  Supplement 7

Genes (34): NBPF1, CDK13, KRT77, KRT76, ZNF397, COG3, PSPH, RPL14, ZNF546, SH3BP2, MUC16, KRT79, HSPA1A, SON, ZNF25, FLNB, JUP, NEIL1, COPA, IGFBP7, KRT17, NUPR2, UTP14C, ZNF814, FLNA, KRT1, ZSCAN30, KRT75, ZNF613, BLCAP, CADPS, ZSCAN21, HLA-G, METTL25B
Column: iovs-64-7-12_s007.xlsx-Sheet1-Unnamed_17
Caption: frequencies. No correlation was observed between editing frequency and expression levels of these genes (**Supplementary Table S2**)  Supplement 7

Paper: PMC10249681
